Paper: PMC8076577
Gene lists read by software from the paper's tables and supplementary files (Rummagene). Names were converted to human gene symbols, whatever the organism studied; row order is not kept.

Column: Table_1.xls-corResult-m6A
Caption: <0.05. Among them, 117 interactions were identified between lncRNAs and m6A methylation regulators ( **Table S1**)  Correlation analysis between m6A-related regulator and all lncRNA  Click here for additional data file
Genes (11): YTHDC2, METTL3, YTHDF1, ZC3H13, WTAP, VIRMA, YTHDF2, RBM15, YTHDC1, HNRNPC, METTL14
